Paper: PMC7057992
Source: Rummagene, which extracts columns of genes from supplementary tables. Genes are given as human symbols even where the study used another organism, and not in the table's order.

Column: 41598_2020_Article_60740.nxml--Training_set
Caption: methods for the complete gene expression-based model as well as driver gene-based model (Table **5**)  Threshold value between early-late segregation for genes selected by the modelsComplete Gene expressionFKBP4DAZ3DNAJA1ECH1RBMY1BGABARAPMAL2EDA2RITPAEIF4A1CTTNRAB18GPX4EIF6TIMP1HLA-DQB1TYMPPAMPGRMC1Driver gene expressionGAS7BCORSKIETV4MLLT10UPF3BCBLPBX1ELK4NCK1PTPRFATF1MAGI2ERBB2IPSPTANFANCATRRAPCHD9WHSC1GOPCPRPF40BPLCG1BCL10NUP98ZNRF3YBX1MSI2TBL1XR1CCT5
Genes (47): FKBP4, PTPRF, NSD2, YBX1, PGRMC1, MAL2, MAGI2, CCT5, NUP98, BCOR, CHD9, DAZ3, RAB18, MLLT10, ETV4, ELK4, TBL1XR1, PAM, NCK1, ITPA, EIF6, DNAJA1, CTTN, ATF1, MSI2, CBL, RBMY1B, TRRAP, TYMP, EDA2R, TIMP1, PBX1, EIF4A1, GPX4, HLA-DQB1, ECH1, GAS7, ZNRF3, GABARAP, SKI, ERBIN, GOPC, UPF3B, PLCG1, BCL10, PRPF40B, FANCA
